Paper: PMC12842532
Gene lists read by software from the paper's tables and supplementary files (Rummagene). Names were converted to human gene symbols, whatever the organism studied; row order is not kept.

Column: ijms-27-00981.nxml-Table_1-Gene_Name
Genes (10): ACTB, FN1, H2AC14, H2BC8, H3-3B, H4C1, HPX, MDK, SLC2A3, TF
